Paper: PMC5348390
Source: Rummagene, which extracts columns of genes from supplementary tables. Genes are given as human symbols even where the study used another organism, and not in the table's order.

Column: oncotarget-07-81255.nxml--Gene
Caption: reported in at least three studies between HCC tumor serums and normal serums (Table **3**)  Characteristics of six aberrant methylated genes between carcinoma serums and normal serums in HCCRASSF1Ap16CDH1RUNX3GSTP1WIF1
Genes (5): CDH1 WIF1 RASSF1 RUNX3 GSTP1
